Gene lists read by software from the paper's tables and supplementary files (Rummagene). Names were converted to human gene symbols, whatever the organism studied; row order is not kept.

Genes (744): CREB5, VAX2, HOXA7, SMAD4, FOXQ1, EOMES, TCF4, NOTO, EPAS1, NEUROD1, SCX, TLX1, KLF8, GMEB2, TWIST1, BSX, RAX2, ESR1, EGR1, HOXC11, GBX1, FOXC1, ZNF423, TFAP2B, GATA6, GCM1, NR2C1, ADNP, RELA, HIC1, DLX2, NKX2-3, FOXJ3, TBX21, FOXJ1, VDR, ZNF410, NHLH2, LBX1, HNF4A, SIX2, ZFHX4, NFIB, MAFK, TBR1, NFYB, POU6F2, CREB1, HES6, NR2C2, FOXM1, STAT3, TBX5, TFEC, PAX8, GSC, SP8, ASCL2, TPRX1, SOHLH1, ATF5, DLX4, TCF12, E2F2, SIX1, ATF7, ESX1, AR, KDM5B, NEUROD2, PHOX2B, PROP1, TP53, PPARG, ETV6, KLF7, POU3F4, FOXR2, CDX1, TLX3, FOXD4L5, SMAD6, FOXA1, ARID4B, ESRRB, HOXA10, ZHX1, SIX6, TBX20, LHX9, IRF5, MLXIPL, FOXI1, STAT5B, TBX22, TAF1, BARHL1, SIX5, TFAP2C, TCFL5, DMRTA2, CUX1, VSX2, HLX, SMAD5, HES4, IRF2, POU1F1, BACH1, ATF2, SHOX, ETV7, GRHL2, E2F1, GFI1B, HLF, PPARA, PAX7, KLF13, MAFA, THAP9, DMRT1, TFE3, IRF4, SRF, NKX3-2, DMRTB1, ARID3C, LMX1B, SOX30, KLF10, NR1H3, RFX1, NR3C2, EBF1, BATF, BMAL1, PAX9, NFYC, TRPS1, ZBTB7B, HOXC4, FOXI3, NR2F1, INSM1, JDP2, MSC, FOXO3, FOXC2, MYC, TCF7L2, MAFB, PKNOX2, EBF3, STAT2, NKX3-1, VAX1, BCL6B, SP1, SMAD7, HOXA11, NKX6-1, PKNOX1, ELF4, FOXP2, RFX7, HIC2, RFX6, ID1, ZBED5, HOXB8, MYBL2, CREB3L1, TBX19, BATF3, ATF1, BHLHE22, PITX1, TFEB, ARID4A, HOXB7, SOX6, TBX18, MEIS2, TSHZ2, GCM2, AHR, NRL, RFX5, KLF11, SMAD3, STAT6, ARID1B, CENPB, HOXB13, NFKB2, CREBL2, RUNX3, RFX2, MYB, EN2, HOXD1, NFIA, HOXD3, YY2, NKX6-2, MEF2D, DDIT3, TFAP2D, JUND, HSF2, FOXE1, HOXD12, POU4F2, HOXD4, STAT4, IRX1, SOX10, MYBL1, HSF5, NCOA3, TEAD3, EVX2, TBX10, CRX, TCF3, PGR, NR5A2, PRRX2, RAX, ETV3L, HSF1, CDX2, TGIF2LX, HOXB4, BHLHA9, SIM2, FOXL2, HNF4G, IRF8, ZIC4, NPAS2, IRX6, MTF1, CEBPD, PRRX1, FOXD4L3, SOX9, FOXO1, SCRT1, CREB3L4, LHX6, LMX1A, MYF5, HOXB2, HOXA1, OLIG3, FOSL2, HOXC9, DUXA, E2F6, SOHLH2, HOXD9, HOXB6, NHLH1, DLX5, BHLHE41, FOXS1, FOXP3, KLF14, ELK1, ZHX2, EBF2, ATF4, FOXD2, ISL1, TEAD2, HOXA3, FOXD4L1, MEOX1, SOX2, IRF9, HMX3, KLF2, FOXD4L6, SIX3, ARGFX, KLF9, LEUTX, HEY1, BHLHE40, POU4F1, THAP1, HMBOX1, THAP4, SPIB, RREB1, PBX4, SP7, ID4, DMRTC2, HEY2, HOXA5, FEV, SOX8, FOSB, FOXD4, TSHZ3, SPIC, ARID1A, KLF4, NFATC3, HHEX, KLF1, GLIS2, HSFY1, NFIX, FOXJ2, TP73, NPAS1, POU2F2, GRHL3, PROX2, MYOG, EGR4, DBP, DLX3, THAP8, LHX3, GATA3, DBX1, VSX1, THAP2, IRF3, PROX1, DMRTC1, ZFHX2, GATA1, REL, CREB3L2, MSX2, NKX2-8, HIF1A, KLF16, MECOM, HOXC5, HOXB3, GBX2, HOXD11, FIGLA, MEIS3, E2F5, DBX2, MAF, EN1, PAX6, REST, HEYL, FOS, SCRT2, PAX2, UNCX, HOPX, ZFX, TEAD4, BACH2, LEF1, TFAP2E, FOXG1, BARHL2, POU4F3, BCL6, NFYA, RXRB, POU3F3, DUX4, RHOXF2B, RFX3, MKX, TP63, SPDEF, DMRT3, LHX8, SOX7, THAP7, OLIG2, FOXN4, HOXC12, ETV1, SP3, NFATC2, SOX3, PAX4, DPRX, MAX, MGA, FOXP1, ZBED6, KLF15, GATAD1, SOX11, GATA5, SOX4, HOXA2, ARID3B, PLAG1, ESR2, HMX1, ELF5, ZBED1, SP9, ALX3, GMEB1, NEUROD6, NFE2, PAX5, HOXC10, DLX6, IRX4, THAP10, MNX1, NPAS3, SOX21, ONECUT3, CEBPG, BHLHE23, ISL2, SOX12, IRX5, HMX2, ARNT, SREBF2, RUNX1, ZBED2, NFKB1, LHX1, ARID3A, FOXN3, OTX1, GABPA, NEUROG2, NRF1, EVX1, CTCF, TGIF2, PTF1A, ZNF740, MYCN, USF2, GSC2, FOXO4, MXI1, FOXB2, MTA1, IRF6, FOXD1, HOXB5, SOX14, NCOA1, XBP1, BARX1, ZFHX3, CDX4, TCF21, FLI1, NFIL3, ALX1, BARX2, SEBOX, HSF4, ATOH1, CREBZF, PBX2, HES7, NFIC, RXRA, HELT, HOXA6, VENTX, ARID2, HOMEZ, ERF, ATRX, NR2F6, EGR3, MAFG, SPI1, NR2E3, NPAS4, CUX2, NR1H2, HAND2, ELF2, HES2, ZNF143, PAX1, RARB, HOXA9, PAX3, LIN54, FOXO6, LHX2, FOXA2, LHX4, ONECUT2, HAND1, BMAL2, E2F3, MEF2B, BATF2, STAT1, GSX1, POU6F1, EGR2, ONECUT1, TBX1, HOXD10, POU3F2, LYL1, FOXD4L4, AHRR, ALX4, MTA3, NFE2L2, ESRRG, ETV3, GSX2, FOXD3, RHOXF1, POU2F3, ESRRA, NR2E1, FOXN2, USF1, ETV5, MEOX2, E2F8, TFCP2, ERG, ZBTB33, NEUROG1, TLX2, SIM1, THAP11, TGIF1, THAP12, POU5F1, TBX3, DMBX1, GRHL1, SNAI2, DLX1, CLOCK, TWIST2, ZIC1, HES3, IRF1, SRY, RUNX2, TEAD1, MTA2, NKX2-5, BHLHA15, SIX4, HES5, FOXB1, POU2F1, ZBTB7C, RHOXF2, TCF23, FOXP4, MLX, IRX2, HOXB1, KLF3, JARID2, ISX, NFAT5, THAP6, ETV4, HOXC6, PITX3, SATB1, YY1, DNMT3A, GLI2, FOXN1, NR3C1, RORA, ID2, MEF2C, GATA2, RXRG, DNMT3L, FOXA3, SOX15, MEIS1, SOX1, SATB2, POU5F1B, MAFF, GFI1, KLF6, MLXIP, STAT5A, GLIS3, EBF4, SP2, MITF, TBXT, TGIF2LY, HOXC8, SOX13, ARNT2, NFE2L1, EMX1, HINFP, FOSL1, RERE, CREB3L3, MYF6, FOXK1, IRF7, SOX18, THAP5, ELF1, ZHX3, TAL2, FOXE3, NR4A2, NANOG, ATF3, MSX1, ELK3, NCOA2, OTP, SMAD1, ZGLP1, FOXF1, ZIC3, MESP2, POU3F1, PBX1, JUNB, CREB3, CEBPA, CREM, HOXD13, TBX6, PDX1, ZNF263, DNMT3B, ZBED4, ETV2, MEF2A, SMAD9, FOXH1, CEBPB, FOXI2, POU5F2, SHOX2, HLTF, ZBED3, ZBTB7A, HOXA13, TEF, RARA, SREBF1, NFATC4, GLIS1, MESP1, MIXL1, IRX3, TBX2, EHF, KLF17, GATA4, SMAD2, SPZ1, PBX3, DRGX, OLIG1, TCF7, TFAP2A, TAL1, MYOD1, MNT, HSFX1, JUN, HESX1, HES1, RFX8, ETS1, HNF1A, SP4, ARID5B, ADNP2, DMRT2, SOX17, ARID5A, SOX5, PITX2, TFAP4, ARX, THAP3, RFX4, TBX4, SP6, PHOX2A, ID3, ELK4, HOXA4, ELF3, CEBPE, NOBOX, NFATC1, OTX2, KLF12, LBX2, DMRTA1, PRDM1, TSHZ1, TBX15, HOXD8, FOXK2, ZBTB18, E2F4, SP5, KLF5, LHX5, E2F7, FOXF2, HOXC13, NEUROD4, HNF1B, FOXL1, ZEB2, ZEB1, NFE2L3, EMX2, HOXB9, RARG, FOXR1, HDX
Column: pcbi.1010430.s009.xlsx-Meta-analysis-Transcription_factor
Caption: Meta-analyzed and single enhancer annotation TF schizophrenia RWAS results in the adult and fetal brain.(XLSX)  Click here for additional data file

Paper: PMC9484640
